Paper: PMC8379681
Gene lists read by software from the paper's tables and supplementary files (Rummagene). Names were converted to human gene symbols, whatever the organism studied; row order is not kept.

Column: NIHMS1726840-supplement-2.xlsx-YU252_in_vitro_selectivity-Supplementary_Table_S3_YU252_in_vitro_selectivity_screen_Related_to_Figure_3
Caption: tested, implying that a common pathway is targeted. YU252 selectivity screening done by us (**Table S3**)
Genes (359): AAK1, ABL2, ACVR1, ACVR1B, ACVR2A, ACVR2B, ACVRL1, AKT1, AKT2, AKT3, ALK, ANKK1, AURKA, AURKB, AURKC, AXL, BLK, BMP2K, BMPR1A, BMPR1B, BMPR2, BMX, BRAF, BRSK1, BRSK2, BTK, BUB1, CAMK1, CAMK1D, CAMK1G, CAMK2A, CAMK2B, CAMK2D, CAMK2G, CAMK4, CAMKK1, CAMKK2, CASK, CDC42BPA, CDC42BPB, CDC42BPG, CDK11A, CDK11B, CDK13, CDK14, CDK15, CDK16, CDK17, CDK18, CDK2, CDK3, CDK4, CDK5, CDK7, CDK8, CDK9, CDKL1, CDKL2, CDKL3, CDKL5, CHEK1, CHEK2, CHUK, CILK1, CIT, CLK1, CLK2, CLK3, CLK4, COQ8A, COQ8B, CSF1R, CSK, CSNK1A1, CSNK1A1L, CSNK1D, CSNK1E, CSNK1G1, CSNK1G2, CSNK1G3, CSNK2A1, CSNK2A2, DAPK1, DAPK2, DAPK3, DCLK1, DCLK2, DCLK3, DDR1, DDR2, DMPK, DSTYK, DYRK1A, DYRK1B, DYRK2, EGFR, EIF2AK1, EIF2AK2, EPHA1, EPHA2, EPHA3, EPHA4, EPHA5, EPHA6, EPHA7, EPHA8, EPHB1, EPHB2, EPHB3, EPHB4, EPHB6, ERBB2, ERBB3, ERBB4, ERN1, FER, FES, FGFR1, FGFR2, FGFR3, FGFR4, FGR, FLT1, FLT3, FLT4, FRK, FYN, GAK, GRK1, GRK2, GRK3, GRK4, GRK7, GSK3A, GSK3B, HASPIN, HCK, HIPK1, HIPK2, HIPK3, HIPK4, HUNK, IGF1R, IKBKB, IKBKE, INSR, INSRR, IRAK1, IRAK3, IRAK4, ITK, KDR, KIT, LATS1, LATS2, LCK, LIMK1, LIMK2, LRRK2, LTK, LYN, MAK, MAP2K1, MAP2K2, MAP2K3, MAP2K4, MAP2K5, MAP2K6, MAP2K7, MAP3K1, MAP3K10, MAP3K11, MAP3K13, MAP3K15, MAP3K19, MAP3K2, MAP3K20, MAP3K3, MAP3K4, MAP3K5, MAP3K6, MAP3K9, MAP4K1, MAP4K2, MAP4K3, MAP4K4, MAP4K5, MAPK1, MAPK10, MAPK15, MAPK3, MAPK7, MAPK8, MAPK9, MAPKAPK2, MAPKAPK5, MARK1, MARK2, MARK3, MARK4, MAST1, MATK, MELK, MERTK, MET, MINK1, MKNK1, MKNK2, MST1, MST1R, MTOR, MUSK, MYLK, MYLK2, MYLK4, MYO3A, MYO3B, NEK1, NEK10, NEK11, NEK2, NEK3, NEK4, NEK5, NEK6, NEK7, NEK9, NIM1K, NLK, NTRK1, NTRK2, NTRK3, NUAK1, NUAK2, OSR1, PAK1, PAK2, PAK3, PAK4, PAK5, PAK6, PDGFRA, PDGFRB, PDPK1, PHKG1, PHKG2, PI4KB, PIK3C2B, PIK3C2G, PIK3C3, PIK3CA, PIK3CB, PIK3CD, PIK3CG, PIKFYVE, PIM1, PIM2, PIM3, PIP4K2B, PIP4K2C, PIP5K1A, PIP5K1C, PKMYT1, PKN1, PKN2, PLK1, PLK2, PLK3, PLK4, PRKCD, PRKCE, PRKCH, PRKCI, PRKCQ, PRKD1, PRKD2, PRKD3, PRKG1, PRKG2, PRKX, PTK2, PTK2B, PTK6, RAF1, RET, RIOK1, RIOK2, RIOK3, RIPK1, RIPK2, RIPK4, ROCK1, ROCK2, ROS1, RPS6KB1, SBK1, SGK1, SGK2, SGK3, SIK2, SIK3, SLK, SNRK, SRC, SRMS, SRPK1, SRPK2, SRPK3, STK10, STK11, STK16, STK17A, STK17B, STK24, STK25, STK26, STK3, STK32A, STK32B, STK32C, STK33, STK35, STK36, STK38L, STK39, SYK, TAOK1, TAOK2, TAOK3, TBK1, TEC, TEK, TESK1, TGFBR1, TGFBR2, TIE1, TLK1, TLK2, TNIK, TNK1, TNK2, TNNI3K, TRPM6, TSSK1B, TSSK3, TTK, TXK, TYRO3, ULK1, ULK2, ULK3, VRK2, WEE1, WEE2, WNK1, WNK2, WNK3, WNK4, ZAP70

Column: NIHMS1726840-supplement-2.xlsx-YU252_in_vitro_selectivity-Unnamed_2
Caption: tested, implying that a common pathway is targeted. YU252 selectivity screening done by us (**Table S3**)
Genes (142): ABL1, AKT1, AKT2, AKT3, ALK, AXL, BLK, BMX, BRAF, BRSK1, BRSK2, BTK, CAMK4, CHEK1, CHEK2, CLK2, CLK3, CSF1R, CSK, DAPK1, DDR2, DYRK1A, DYRK1B, DYRK2, EGFR, EPHA3, EPHB2, EPHB3, EPHB4, ERBB4, FER, FES, FGFR1, FGFR2, FGFR3, FGFR4, FGR, FLT1, FLT4, FRK, FYN, GRK6, GRK7, HCK, HIPK1, HIPK4, IGF1R, INSR, INSRR, IRAK4, ITK, JAK1, JAK2, JAK3, KDR, KIT, LCK, LRRK2, LTK, MAP2K1, MAP4K2, MAP4K4, MAPK1, MAPK3, MAPK9, MAPKAPK2, MAPKAPK3, MAPKAPK5, MARK1, MARK3, MARK4, MELK, MERTK, MET, MINK1, MKNK1, MKNK2, MST1, MST1R, MUSK, NEK1, NEK2, NEK6, NEK7, NEK9, NTRK1, NTRK2, NTRK3, NUAK1, PAK1, PAK2, PAK3, PAK5, PAK6, PASK, PDK1, PIM3, PRKD1, PRKD2, PRKD3, PRKG1, PRKG2, PRKX, PTK2B, PTK6, RAF1, RET, ROCK1, ROCK2, ROS1, RPS6KA1, RPS6KA2, RPS6KA3, RPS6KA4, RPS6KA5, RPS6KA6, SGK1, SGK2, SGK3, SIK2, SPHK1, SPHK2, SRC, SRMS, SRPK1, SRPK3, STK10, STK26, STK3, SYK, TBK1, TEC, TEK, TNK1, TNK2, TSSK1B, TSSK2, TTK, TXK, TYK2, TYRO3, ZAP70

Column: NIHMS1726840-supplement-2.xlsx-YU252_in_vitro_selectivity-Unnamed_4
Caption: tested, implying that a common pathway is targeted. YU252 selectivity screening done by us (**Table S3**)
Genes (143): ABL1, AKT1, AKT2, AKT3, ALK, AXL, BLK, BMX, BRAF, BRSK1, BRSK2, BTK, CAMK4, CHEK1, CHEK2, CLK2, CLK3, CSF1R, CSK, DAPK1, DCLK2, DDR2, DYRK1A, DYRK1B, DYRK2, EGFR, EPHA3, EPHB2, EPHB3, EPHB4, ERBB4, FER, FES, FGFR1, FGFR2, FGFR3, FGFR4, FGR, FLT1, FLT4, FRK, FYN, GRK6, GRK7, HCK, HIPK1, HIPK4, IGF1R, INSR, INSRR, IRAK4, ITK, JAK1, JAK2, JAK3, KDR, KIT, LCK, LRRK2, LTK, MAP2K1, MAP4K2, MAP4K4, MAPK1, MAPK3, MAPK9, MAPKAPK2, MAPKAPK3, MAPKAPK5, MARK1, MARK3, MARK4, MELK, MERTK, MET, MINK1, MKNK1, MKNK2, MST1, MST1R, MUSK, NEK1, NEK2, NEK6, NEK7, NEK9, NTRK1, NTRK2, NTRK3, NUAK1, PAK1, PAK2, PAK3, PAK5, PAK6, PASK, PDK1, PIM3, PRKD1, PRKD2, PRKD3, PRKG1, PRKG2, PRKX, PTK2B, PTK6, RAF1, RET, ROCK1, ROCK2, ROS1, RPS6KA1, RPS6KA2, RPS6KA3, RPS6KA4, RPS6KA5, RPS6KA6, SGK1, SGK2, SGK3, SIK2, SPHK1, SPHK2, SRC, SRMS, SRPK1, SRPK3, STK10, STK26, STK3, SYK, TBK1, TEC, TEK, TNK1, TNK2, TSSK1B, TSSK2, TTK, TXK, TYK2, TYRO3, ZAP70
